Paper: PMC7720632
Gene lists read by software from the paper's tables and supplementary files (Rummagene). Names were converted to human gene symbols, whatever the organism studied; row order is not kept.

Column: 12885_2020_7678_MOESM1_ESM.xlsx-Sheet1-Short_name
Caption: In total, 37**1**  Additional file 1 Supplementary Table 1. Antibody clones used in the microarray platform targeting a total of 158 unique antigens
Genes (81): STAP2, BIRC2, VEGFA, CCL7, C3, TBC1D9, TPTEP2-CSNK1E, IL10, DLG1, VSX2, IL1RN, PARP1, MAGI1, PAK5, LIPI, APLF, GEM, CD40, DCUN1D1, PRMT5, CHP1, PTPRN2, MATK, MUC1, LTBR, PTPRK, MARK2, IL3, JAK3, KRAS, PRKCZ, IL13, GLP1R, DUSP7, CCL5, EGFR, GRK5, C5, IL2, TNFRSF14, FER, UPF3B, CCL13, IL11, MAPK1, NOS1, IL4, STAP1, UBE2I, MARK1, GORASP2, NDC80, C4A, IL5, IL7, GAK, ICAM1, UBE2C, HSD17B10, TNF, STAT1, CD40LG, PTPRO, PGAM5, CCL2, SNTA1, PTPN13, BTK, RPS6KA2, MAPK9, OSBPL3, PTPRT, IL6, DUSP9, IL9, MAPK8, IL18, FASN, UCHL5, GNAI3, PATJ
